Source: Rummagene, which extracts columns of genes from supplementary tables. Genes are given as human symbols even where the study used another organism, and not in the table's order.

Genes (29): AIG1, DEF8, FANCA, FRA10AC1, GRIK2, KCNMA1, KPNA5, LRRC56, MRPS9, NAF1, NPY5R, PPFIA2, PTPRB, PTPRR, RAB11FIP2, RBBP8, RTN4RL2, SPIRE2, SPRED2, SYNE3, TCF25, TOLLIP, TTN, USP25, UVSSA, VPS13B, WDFY4, WDR33, ZDHHC5
Column: ECE3-16-e73052-s001.xlsx-Table_S15-Table_S15_Genes_under_positive_selection_in_Chukotka_population

Genes (33): ACBD3, ATP6AP2, ATP9B, ATXN10, B4GALNT3, CDA, CDHR2, COL15A1, DMAP1, EIF4E, ERI3, GLUD1, GNS, GRB2, MNS1, MOSMO, MUL1, NBEA, NEK2, NFATC1, PDZD9, PPCDC, RIMS1, SLC30A1, SNCB, TBC1D30, TEX9, TTK, UNC5A, UQCRC2, VAMP2, VWA5B1, ZNF292
Column: ECE3-16-e73052-s001.xlsx-Table_S16-Table_S16_Genes_under_positive_selection_in_Kola_population

Paper: PMC12891816
